Gene lists read by software from the paper's tables and supplementary files (Rummagene). Names were converted to human gene symbols, whatever the organism studied; row order is not kept.

Genes (48): TNFSF13B TGFB1 IL6 MMP3 CD80 MMP1 IL1B VEGFA ITGAL TNFRSF11A CXCL8 CXCL12 FOS IL17A PTH CCL20 TLR2 TNF IL23A ICAM1 IFNG CTSK TGFB2 IL18 CSF2 FLT1 CD28 IL15 TEK TGFB3 LTB ACP5 CTLA4 CD86 IGH CTSL TLR4 ANGPT1 CSF1 IL11 CCL2 CCL3 JUN ITGB2 IL1A TNFSF11 CCL5 TNFSF13
Column: mmc2.xlsx-Fig_S5C-ko05323_Rheumatoid_arthritis; mmc2.xlsx-Fig_S5D-ko05323_Rheumatoid_arthritis
Caption: Multimedia component 2

Genes (8): NOX4 FTH1 TRPM7 COL2A1 ACSL4 MT-CO2 GPX4 SLC7A11
Column: mmc1.docx-1-Name
Caption: Multimedia component 1

Genes (7): STEAP3 CXCL2 RGS4 MT3 SLC2A14 ZFP69B ASNS
Column: mmc1.docx-5-Leading_edge_subset_of_ferroptosis_markers
Caption: Multimedia component 1

Genes (7): PTGS2 SLC7A11 PSAT1 TFAP2C NOS2 TFRC SLC2A1
Column: mmc1.docx-5-Leading_edge_subset_of_ferroptosis_markers_1
Caption: Multimedia component 1

Genes (7): GDF15 ALOX15 CHAC1 ATF3 ALOX12 AURKA DRD4
Column: mmc1.docx-5-Leading_edge_subset_of_ferroptosis_markers_2
Caption: Multimedia component 1

Genes (7): BNIP3 CEBPG TF SLC2A3 SLC7A5 PCK2 NGB
Column: mmc1.docx-5-Leading_edge_subset_of_ferroptosis_markers_3
Caption: Multimedia component 1

Genes (7): GPX2 AGPAT3 MAFG DRD5 ANGPTL7 VEGFA TRIB3
Column: mmc1.docx-5-Leading_edge_subset_of_ferroptosis_markers_4
Caption: Multimedia component 1

Genes (7): SP1 SLC1A4 IL6 HBA1 ALOX5 DDIT3 SLC2A6
Column: mmc1.docx-5-Leading_edge_subset_of_ferroptosis_markers_5
Caption: Multimedia component 1

Genes (7): HAMP DDIT4 HIC1 ALB NCF2 LRRFIP1 VLDLR
Column: mmc1.docx-5-Leading_edge_subset_of_ferroptosis_markers_6
Caption: Multimedia component 1

Paper: PMC9344030
